Paper: PMC13677733 (part 3 of 3)
Source: Rummagene, which extracts columns of genes from supplementary tables. Genes are given as human symbols even where the study used another organism, and not in the table's order.

Column: 41540_2026_772_MOESM4_ESM.xlsx-X-Unnamed_4
Genes (75): ABCC8, ADCY3, AKT2, APPL1, BBS1, BBS2, BBS9, BLK, BLM, CAV1, CAVIN1, CCDC28B, CEP19, CEP290, CFAP418, CNOT1, CYP19A1, DCAF17, EIF2AK3, ENPP1, ERCC6, FOS, GATA6, GRB10, HMGA1, HNF1A, HNF1B, HNF4A, IFT172, IFT27, IFT74, IGF1, IGF2BP2, IL6, INS, INSR, IRF4, IRS1, IRS2, KLF11, LEMD2, LEP, LEPR, LIPE, LMNA, LMNB2, LZTFL1, MAPK8IP1, MFN2, MICU1, MKKS, MKS1, NEUROD1, NPHP1, NSMCE2, PDX1, PIK3R1, PLAGL1, PLIN1, POLD1, PPARG, PPP1R3A, PTPN1, SCAPER, SCLT1, SDCCAG8, SLC12A3, SLC2A2, STAT3, TCF7L2, TRIM32, WRN, XRCC4, ZFP57, ZMPSTE24

Column: 41540_2026_772_MOESM4_ESM.xlsx-XI-Table_S3_11_Prioritized_glucose_intolerance_genes_and_first_neighbors
Genes (264): ABCC8, ADAR, AEBP1, AHR, AIP, AIRE, AKT2, ALAS2, APOA5, APOE, APPL1, AR, ARHGEF18, ARL3, ARMC5, ARNT2, ATM, ATRX, BAZ1B, BCL7B, BLK, BLM, BMP2, BRAF, BRCA1, BRCA2, BUD23, CARS1, CAT, CAV1, CAVIN1, CBLB, CCDC28B, CDH23, CDKN2A, CDON, CEP19, CFTR, CISD2, CNBP, CNOT1, CORIN, CP, CPE, CRX, CTC1, CTLA4, CTNNB1, CYP19A1, DHX38, DKC1, DLL1, DNM1L, DNMT1, DUT, DYRK1B, EFL1, EIF2AK3, EIF2S3, ELMO2, ELN, ENPP1, ESR1, FAM161A, FBN1, FGF8, FGFR1, FKBP6, FLT1, FMR1, FOS, FOXH1, FOXP1, FOXP3, FXN, GAS1, GATA3, GATA6, GCGR, GCK, GJA1, GLI2, GLRX5, GNAS, GOSR2, GTF2I, GTF2IRD2, HBB, HERC2, HESX1, HLA-DQA1, HLA-DQB1, HLA-DRB1, HMGA1, HMGA2, HNF1A, HNF4A, IARS1, IDH3A, IDH3B, IFIH1, IGF1R, IL2RA, IL6, IMPG1, INS, INSR, IRS1, IRS2, ITCH, ITPR3, KCTD1, KLF11, KRAS, LEP, LEPR, LIMK1, LMNA, LMNB2, LRP6, LSM11, MAFA, MAK, MAPK8IP1, MC4R, MEF2A, MEN1, MERTK, METTL27, MICU1, MKKS, MLXIPL, MMP14, MMP2, MOG, MTNR1B, NAF1, NCF1, NDN, NDP, NDUFA6, NDUFAF2, NDUFB3, NDUFS1, NDUFS2, NDUFS4, NDUFS7, NDUFS8, NDUFV1, NDUFV2, NEK2, NEUROD1, NHP2, NKX2-5, NOP10, NOTCH3, NPHP1, NPM1, NR2E3, NR3C1, NSD1, NUAK2, OFD1, OPA1, OTX2, PALB2, PALLD, PAX6, PCBD1, PDE4D, PDE6A, PDE6B, PDE6G, PDX1, PI4KA, PIK3R1, PLAGL1, PLCD1, PNPLA2, POLA1, POLD1, POLR3A, PPARG, PRKACA, PRKAR1A, PROM1, PRPF3, PRPF31, PRPF4, PRPF6, PRSS1, PRSS2, PSMB8, PSTPIP1, PTCH1, PTPN1, PTPN22, PTRH2, RABL3, RAC1, RETN, RFX6, RHO, RLBP1, RNASEH2A, RNASEH2B, RP1L1, RP9, RPGR, RRM2B, RTEL1, SAG, SAMHD1, SARS2, SBDS, SCAPER, SCLT1, SHH, SIN3A, SLC25A4, SLC2A2, SLC40A1, SLC5A1, SMAD4, SNRNP200, SNRPN, SOX2, SPATA7, SPI1, SRP54, STAT1, STAT3, STUB1, STX1A, SUFU, TCF4, TCF7L2, TERT, TGIF1, THRB, TIMMDC1, TINF2, TKT, TMEM126B, TOM1, TOPORS, TP53, TREX1, TRIM32, TTPA, TUB, TULP1, TYMS, UBR1, USP48, USP8, VANGL2, WFS1, WRAP53, WRN, WT1, ZBTB20, ZNF408, ZNF668

Column: 41540_2026_772_MOESM4_ESM.xlsx-XI-Unnamed_4
Genes (325): ABCC8, ADAR, AEBP1, AHR, AIP, AIRE, AKT2, ALAS2, AMACR, APOA5, APOE, APPL1, AR, ARHGEF18, ARL2BP, ARL3, ARMC5, ARNT2, ATM, ATRX, BAZ1B, BBS1, BBS2, BBS9, BCL7B, BLK, BLM, BMP2, BMP6, BRAF, BRCA1, BRCA2, BUD23, CARS1, CAT, CAV1, CAVIN1, CBLB, CCDC28B, CDH23, CDKN2A, CDON, CEP19, CEP290, CFAP418, CFTR, CISD2, CLIP2, CNBP, CNOT1, COL2A1, CORIN, CRIPTO, CRX, CTC1, CTLA4, CTNNB1, CYP19A1, DCAF17, DHDDS, DHX38, DKC1, DLL1, DMXL2, DNAJC21, DNAJC3, DNM1L, DNMT1, DUT, DYRK1B, EDA2R, EFL1, EIF2AK3, EIF2S3, EIF4H, ELMO2, ENPP1, ESR1, FAM161A, FGF8, FGFR1, FKBP6, FLT1, FMR1, FOS, FOXC2, FOXH1, FOXP1, FOXP3, FOXRED1, FXN, GAS1, GATA3, GATA6, GFM2, GJA1, GJB3, GLI2, GLIS3, GLRX5, GNAS, GOSR2, GPR101, GTF2I, GTF2IRD2, HBB, HERC2, HESX1, HJV, HLA-DRB1, HMGA1, HMGA2, HNF1A, HNF1B, HNF4A, HR, IARS1, IDH3A, IDH3B, IER3IP1, IFIH1, IFT172, IFT27, IFT74, IFT88, IGF1R, IGF2BP2, IL2RA, IL6, IMPDH1, IMPG1, INS, INSR, INTS11, IRS1, IRS2, ITCH, ITPR3, KCTD1, KIAA1549, KLF11, KLHL7, KRAS, LEP, LEPR, LIG4, LIMK1, LIPE, LMF1, LMNA, LMNB2, LRBA, LRP6, LSM11, LZTFL1, MAK, MAPK8IP1, MC4R, MEF2A, MEN1, MERTK, METTL27, MICU1, MKKS, MKRN3, MKS1, MLXIPL, MMP14, MMP2, MOG, MST1, MTHFR, NAA10, NAF1, NCF1, NDN, NDP, NDUFA11, NDUFA6, NDUFAF2, NDUFAF3, NDUFAF4, NDUFB10, NDUFB3, NDUFS1, NDUFS2, NDUFS3, NDUFS4, NDUFS6, NDUFS8, NDUFV2, NEK2, NEUROD1, NHP2, NKX2-5, NOTCH3, NPHP1, NPM1, NR2E3, NR3C1, NSD1, NSMCE2, NUAK2, OFD1, OPA1, OTX2, PALB2, PALLD, PARN, PAX6, PCBD1, PCNT, PDE4D, PDE6G, PDX1, PI4KA, PIK3R1, PLAGL1, PLCD1, PLIN1, PNPLA2, POC1A, POLA1, POLD1, POLG, POLG2, POLR3A, POMGNT1, PPARG, PPP1R3A, PRKACA, PRKAR1A, PROM1, PRPF3, PRPF31, PRPF4, PRPF6, PRPF8, PRSS1, PRSS2, PSMB8, PSTPIP1, PTCH1, PTPN1, PTPN22, PTRH2, RABL3, RAC1, REEP6, RFC2, RLBP1, RNASEH2A, RNASEH2B, RP1L1, RP9, RPGR, RRM2B, RTEL1, SAG, SAMHD1, SARS2, SBDS, SCAPER, SCLT1, SDCCAG8, SEMA4D, SHH, SIM1, SIN3A, SLC12A3, SLC19A2, SLC25A4, SLC2A2, SLC37A4, SLC40A1, SLC5A1, SMAD4, SMPD4, SNRNP200, SNRPN, SOX2, SOX3, SPATA7, SPI1, SRP54, STAT1, STAT3, STUB1, STX1A, SUFU, TBL2, TCF4, TCF7L2, TERT, TGIF1, THRB, TIMMDC1, TINF2, TKT, TLR8, TMEM126B, TOM1, TOPORS, TP53, TREX1, TRIM32, TRMT10A, TTPA, TUB, TULP1, UBR1, USH2A, USP48, USP8, VANGL2, WRAP53, WRN, WT1, XRCC4, YIPF5, ZBTB20, ZFP57, ZIC2, ZMPSTE24, ZNF668

Column: 41540_2026_772_MOESM5_ESM.xlsx-I-Table_S4_1_PCOS_drug_target_set_enrichment_scores_and_ranks_in_East_Asian
Genes (9): AR, ESR1, ESR2, FSHR, GLP1R, LHCGR, NR3C1, PGR, PPARG

Column: 41540_2026_772_MOESM5_ESM.xlsx-I-Unnamed_3
Genes (10): AR, DPP4, ESR1, ESR2, FSHR, GLP1R, LHCGR, NR3C1, PGR, PPARG

Column: 41540_2026_772_MOESM5_ESM.xlsx-I-Unnamed_6
Genes (13): AR, CYP19A1, DPP4, ESR1, ESR2, FSHR, GLP1R, LHCGR, NR3C1, PGR, PNLIP, PPARG, VDR

Column: 41540_2026_772_MOESM5_ESM.xlsx-I-Unnamed_9
Genes (10): AR, ESR1, ESR2, FSHR, GLP1R, LHCGR, NR3C1, PGR, PNLIP, PPARG

Column: 41540_2026_772_MOESM5_ESM.xlsx-I-Unnamed_12; 41540_2026_772_MOESM5_ESM.xlsx-I-Unnamed_18
Genes (13): AR, CYP19A1, DPP4, ESR1, ESR2, FSHR, GLP1R, LHCGR, NR3C1, NR3C2, PGR, PPARG, VDR

Column: 41540_2026_772_MOESM5_ESM.xlsx-I-Unnamed_15; 41540_2026_772_MOESM5_ESM.xlsx-II-Unnamed_15
Genes (12): AR, CYP19A1, ESR1, ESR2, FSHR, GLP1R, IL1R1, LHCGR, NR3C1, NR3C2, PGR, PPARG

Column: 41540_2026_772_MOESM5_ESM.xlsx-II-Table_S4_2_PCOS_drug_target_set_enrichment_scores_and_ranks_in_European
Genes (12): AR, CYP19A1, DPP4, ESR1, ESR2, FSHR, GLP1R, LHCGR, NR3C1, PGR, PPARG, VDR

Column: 41540_2026_772_MOESM5_ESM.xlsx-II-Unnamed_3
Genes (13): AR, CYP19A1, DPP4, ESR1, ESR2, FSHR, GLP1R, IL1R1, LHCGR, NR3C1, PGR, PPARG, VDR

Column: 41540_2026_772_MOESM5_ESM.xlsx-II-Unnamed_6
Genes (11): AR, CYP19A1, DPP4, ESR1, ESR2, FSHR, GLP1R, LHCGR, NR3C1, PGR, PPARG

Column: 41540_2026_772_MOESM5_ESM.xlsx-II-Unnamed_9
Genes (14): AR, CYP19A1, DPP4, ESR1, ESR2, FSHR, GLP1R, HMGCR, IL1R1, LHCGR, NR3C1, PGR, PPARG, VDR

Column: 41540_2026_772_MOESM5_ESM.xlsx-II-Unnamed_12; 41540_2026_772_MOESM5_ESM.xlsx-II-Unnamed_18
Genes (12): AR, CYP19A1, ESR1, ESR2, FSHR, GLP1R, IL1R1, LHCGR, NR3C1, PGR, PPARG, VDR

Column: 41540_2026_772_MOESM5_ESM.xlsx-III-Unnamed_1
Genes (11): AR, CYP19A1, DPP4, ESR2, FSHR, GLP1R, LHCGR, NR3C1, PGR, PPARG, VDR

Column: 41540_2026_772_MOESM7_ESM.xlsx-I-Table_S6_1_1_Impact_of_single_node_removal_on_pathway_crosstalk_in_ovary
Genes (39): ADCYAP1, CALM1, CAMKMT, CDH1, CDK1, CDK2, CTBP1, CTNNB1, CYB5R2, DENND1A, EGFR, EML4, ERBB3, ETHE1, FOXP3, FSHR, GNAS, GRB2, GTF2A2, GTF2B, IGF1R, IKZF1, INSR, KPNA2, KRAS, LHCGR, MPO, NRAS, PAPSS2, PTCH1, RAB35, RPS26, RUNX1, SIN3A, SUOX, TBP, TP53, YAP1, YWHAE

Column: 41540_2026_772_MOESM7_ESM.xlsx-I-Unnamed_3
Genes (40): AFF4, APP, BRCA1, CDK1, CDK9, CHEK2, CTNNB1, EGFR, ELAVL1, EP300, ERBB3, ERBB4, FOXP3, GATA4, H2AX, H3C12, H3C13, HDAC2, IRF1, JUN, KPNA2, LIG3, MAPRE1, NEIL2, NFKB1, NRF1, OGG1, PNKP, RAB5B, RAD50, RPS26, RPS27A, SMARCA4, SRC, TP53, UBA52, XRCC1, YAP1, YWHAE, ZBTB16

Column: 41540_2026_772_MOESM7_ESM.xlsx-I-Table_S6_1_3_Other-disease_drug_targets_enriched_among_Ovary_crosstalk_genes
Genes (14): CALM1, CDK1, CDK2, EGFR, EML4, ERBB3, FSHR, IGF1R, INSR, KRAS, LHCGR, MPO, RPS26, TP53

Column: 41540_2026_772_MOESM7_ESM.xlsx-I-Unnamed_18
Genes (12): APP, CDK1, CDK9, EGFR, ERBB3, ERBB4, HDAC2, NFKB1, RPS26, RPS27A, SRC, TP53

Column: 41540_2026_772_MOESM7_ESM.xlsx-II-Table_S6_2_1_Impact_of_single_node_removal_on_pathway_crosstalk_in_adipose_tissue
Genes (35): APP, CGA, CGB3, CGB5, CLTC, CYB5R2, CYCS, DENND1A, DENND1B, EGFR, ERBB3, ETHE1, FSHB, FSHR, GCG, GPHA2, GPHB5, GPHN, GTF2A2, GTF2B, LHCGR, MADD, MPST, PAPSS1, PAPSS2, POMC, RAB35, RPS26, SQOR, SUOX, TBP, TSHB, TSHR, TST, YWHAE

Column: 41540_2026_772_MOESM7_ESM.xlsx-II-Unnamed_3
Genes (40): APP, AR, CDK1, CDK2, CHD4, CYB5R2, CYCS, EGFR, ELAVL1, EP300, ERBB3, ETHE1, FOXP3, GSDMD, HDAC1, HDAC2, IFNA10, IFNA21, IFNA7, IRF1, ISG15, JAK1, JUN, KEAP1, KPNA2, MDM2, NFKB1, NRF1, RAB5B, RAD50, REL, RELA, RPS26, RPS27A, SMARCA4, STAT1, STAT3, SUOX, TP53, UBA52

Column: 41540_2026_772_MOESM7_ESM.xlsx-III-Table_S6_3_1_Impact_of_single_node_removal_on_pathway_crosstalk_in_liver
Genes (41): APP, CCT7, CDH1, CDK2, CTNNB1, CYB5R2, EGFR, EP300, ERBB3, FAU, FSHB, FSHR, GH1, GRB2, HLA-B, HSP90AB1, INSR, KIR3DL2, LEP, LHCGR, PA2G4, PAPSS1, PAPSS2, PRKACA, PRL, PTPN11, RPS17, RPS21, RPS24, RPS25, RPS26, RPS27A, RPS28, RPS3A, RUNX1, SQOR, SRC, SUOX, TP53, TPH2, UBA52

Column: 41540_2026_772_MOESM7_ESM.xlsx-III-Unnamed_3
Genes (51): APP, CD74, COMMD7, CYCS, EP300, ERBB3, FAU, GATA4, HLA-B, HLA-E, HLA-F, KIR3DL2, KLRD1, NFKB1, NR0B1, PA2G4, RELA, RPL18, RPL18A, RPL19, RPL28, RPL29, RPL30, RPL34, RPL35A, RPL36, RPL38, RPL8, RPS11, RPS15, RPS16, RPS17, RPS18, RPS19, RPS2, RPS21, RPS23, RPS24, RPS25, RPS26, RPS27A, RPS28, RPS29, RPS3, RPS3A, RPS6, RPS7, RPS8, RPS9, SUOX, UBA52

Column: 41540_2026_772_MOESM7_ESM.xlsx-IV-Table_S6_4_1_Impact_of_single_node_removal_on_pathway_crosstalk_in_muscle
Genes (36): CDK2, CLTC, CYB5R2, DENND1A, DENND1B, EEA1, EGFR, ERBB3, ETHE1, FANCC, GAPVD1, GDI1, GDI2, GPHN, INSR, MADD, MPST, NRG1, PAPSS2, PIK3C3, RAB35, RAB5A, RAB5B, RAB5C, RABGEF1, RIN1, RIN2, RIN3, SMAD2, SQOR, SUOX, THADA, TST, YAP1, YWHAB, YWHAE

Column: 41540_2026_772_MOESM7_ESM.xlsx-IV-Unnamed_3
Genes (47): AR, BRCA1, CDK1, CDK2, CHEK2, CTNNB1, CYCS, DENND1A, DNMT3B, EEA1, EGFR, EP300, ERBB3, ERBB4, FANCC, FGF9, GAPVD1, GATA4, GDI1, GDI2, H3C12, HDAC2, IRF1, KEAP1, LIG3, MAPRE1, MDM2, NEIL2, NFKB1, RAB35, RAB5A, RAB5B, RAB5C, RABGEF1, RIN1, RIN2, RIN3, RPS26, SMARCA4, STAT1, STAT3, SUOX, TP53, XRCC1, YAP1, YWHAE, ZBTB16

Column: 41540_2026_772_MOESM7_ESM.xlsx-V-Table_S6_5_1_Impact_of_single_node_removal_on_pathway_crosstalk_in_pancreas
Genes (39): CDH1, CDK1, CDK2, CYB5R2, CYCS, EGFR, ERBB2, ERBB3, ETHE1, FLT3LG, GPHN, HABP4, HADHB, INSR, MPST, NRG1, PA2G4, PAPSS1, PAPSS2, RAB5B, RPL18, RPL28, RPL29, RPL30, RPL34, RPL36, RPS17, RPS21, RPS23, RPS25, RPS26, RPS27A, RPS28, RPS29, SQOR, SUOX, TP53, TST, YAP1

Column: 41540_2026_772_MOESM7_ESM.xlsx-V-Unnamed_3
Genes (40): APP, AR, CD74, CHD4, CTNNB1, EGFR, EP300, ERBB3, FAU, GATA4, GSDMD, HABP4, HDAC1, HDAC2, IFNA10, IRF1, ISG15, JUN, KPNA2, MAPRE1, MDM2, MED1, NFKB1, NPM1, PA2G4, QARS1, RPL19, RPS21, RPS23, RPS26, RPS27A, RPS3A, SIN3A, SMARCA4, STAT1, STAT3, TP53, UBA52, YAP1, ZBTB16

Column: 41540_2026_772_MOESM7_ESM.xlsx-VI-Table_S6_6_1_Impact_of_single_node_removal_on_pathway_crosstalk_in_cortex
Genes (38): CDK2, CYCS, DENND1A, ERBB3, FAU, HABP4, PA2G4, PAN2, RPL10L, RPL11, RPL18, RPL19, RPL24, RPL28, RPL30, RPL31, RPL34, RPL35, RPL35A, RPL36, RPL6, RPS15, RPS17, RPS18, RPS19, RPS21, RPS25, RPS26, RPS27A, RPS28, RPS3, RPS3A, RPS6, RPS7, RPS8, SUOX, UBA52, YWHAE

Column: 41540_2026_772_MOESM7_ESM.xlsx-VI-Unnamed_3
Genes (41): CDK1, DNMT3B, EGFR, EP300, ERBB3, FAU, GAPVD1, HABP4, MAPRE1, RAB5B, RPL11, RPL18, RPL19, RPL30, RPL31, RPL34, RPL35, RPL35A, RPL36, RPL5, RPL8, RPS10, RPS11, RPS15, RPS17, RPS18, RPS19, RPS2, RPS21, RPS23, RPS24, RPS25, RPS26, RPS27A, RPS28, RPS3, RPS3A, RPS6, RPS7, TP53, UBA52

Column: 41540_2026_772_MOESM7_ESM.xlsx-VII-Table_S6_7_1_Impact_of_single_node_removal_on_pathway_crosstalk_in_pituitary
Genes (36): ADCYAP1, ADORA2A, ADRB1, CDK2, CGA, CGB3, CGB5, CGB8, DRD1, DRD5, EGFR, ERBB3, FSHB, FSHR, GCG, GIP, GIPR, GNAS, GNB1, GNG2, GPHA2, GPHB5, GPR119, HTR6, LHCGR, MC2R, NPPA, NPR1, PA2G4, POMC, PTGER2, RPS26, TSHB, TSHR, VIP, VIPR2

Column: 41540_2026_772_MOESM7_ESM.xlsx-VII-Unnamed_3
Genes (38): ADORA2A, ADRB1, CDK2, CGA, CGB3, CGB5, CYCS, DRD1, DRD5, EP300, ERBB3, ERBB4, FSHB, FSHR, GATA4, GIP, GIPR, GNAS, GPHA2, GPHB5, GPR119, HTR6, LHCGR, MAPRE1, MC2R, MESP1, NPPA, NPR1, NR0B1, POMC, PTGER2, RPS26, SUOX, TSHB, TSHR, VIPR2, YAP1, ZBTB16

Column: 41540_2026_772_MOESM8_ESM.xlsx-I-Unnamed_1; 41540_2026_772_MOESM9_ESM.xlsx-I-Table_S8_1_1_Clusters_in_self-organising_map_SupraHex_analysis_of_East_Asian
Genes (143): ADCYAP1, ADORA2A, ADRB1, APP, CALM1, CAMKMT, CCT7, CDH1, CDK1, CDK2, CGA, CGB3, CGB5, CGB8, CLTC, CTBP1, CTNNB1, CYB5R2, CYCS, DENND1A, DENND1B, DRD1, DRD5, EEA1, EGFR, EML4, EP300, ERBB2, ERBB3, ETHE1, FANCC, FAU, FLT3LG, FOXP3, FSHB, FSHR, GAPVD1, GCG, GDI1, GDI2, GH1, GIP, GIPR, GNAS, GNB1, GNG2, GPHA2, GPHB5, GPHN, GPR119, GRB2, GTF2A2, GTF2B, HABP4, HADHB, HLA-B, HSP90AB1, HTR6, IGF1R, IKZF1, INSR, KIR3DL2, KPNA2, KRAS, LEP, LHCGR, MADD, MC2R, MPO, MPST, NPPA, NPR1, NRAS, NRG1, PA2G4, PAN2, PAPSS1, PAPSS2, PIK3C3, POMC, PRKACA, PRL, PTCH1, PTGER2, PTPN11, RAB35, RAB5A, RAB5B, RAB5C, RABGEF1, RIN1, RIN2, RIN3, RPL10L, RPL11, RPL18, RPL19, RPL24, RPL28, RPL29, RPL30, RPL31, RPL34, RPL35, RPL35A, RPL36, RPL6, RPS15, RPS17, RPS18, RPS19, RPS21, RPS23, RPS24, RPS25, RPS26, RPS27A, RPS28, RPS29, RPS3, RPS3A, RPS6, RPS7, RPS8, RUNX1, SIN3A, SMAD2, SQOR, SRC, SUOX, TBP, THADA, TP53, TPH2, TSHB, TSHR, TST, UBA52, VIP, VIPR2, YAP1, YWHAB, YWHAE

Column: 41540_2026_772_MOESM8_ESM.xlsx-II-Unnamed_1; 41540_2026_772_MOESM9_ESM.xlsx-II-Table_S8_2_1_Clusters_in_self-organising_map_SupraHex_analysis_of_Eurpoean
Genes (151): ADORA2A, ADRB1, AFF4, APP, AR, BRCA1, CD74, CDK1, CDK2, CDK9, CGA, CGB3, CGB5, CHD4, CHEK2, COMMD7, CTNNB1, CYB5R2, CYCS, DENND1A, DNMT3B, DRD1, DRD5, EEA1, EGFR, ELAVL1, EP300, ERBB3, ERBB4, ETHE1, FANCC, FAU, FGF9, FOXP3, FSHB, FSHR, GAPVD1, GATA4, GDI1, GDI2, GIP, GIPR, GNAS, GPHA2, GPHB5, GPR119, GSDMD, H2AX, H3C12, H3C13, HABP4, HDAC1, HDAC2, HLA-B, HLA-E, HLA-F, HTR6, IFNA10, IFNA21, IFNA7, IRF1, ISG15, JAK1, JUN, KEAP1, KIR3DL2, KLRD1, KPNA2, LHCGR, LIG3, MAPRE1, MC2R, MDM2, MED1, MESP1, NEIL2, NFKB1, NPM1, NPPA, NPR1, NR0B1, NRF1, OGG1, PA2G4, PNKP, POMC, PTGER2, QARS1, RAB35, RAB5A, RAB5B, RAB5C, RABGEF1, RAD50, REL, RELA, RIN1, RIN2, RIN3, RPL11, RPL18, RPL18A, RPL19, RPL28, RPL29, RPL30, RPL31, RPL34, RPL35, RPL35A, RPL36, RPL38, RPL5, RPL8, RPS10, RPS11, RPS15, RPS16, RPS17, RPS18, RPS19, RPS2, RPS21, RPS23, RPS24, RPS25, RPS26, RPS27A, RPS28, RPS29, RPS3, RPS3A, RPS6, RPS7, RPS8, RPS9, SIN3A, SMARCA4, SRC, STAT1, STAT3, SUOX, TP53, TSHB, TSHR, UBA52, VIPR2, XRCC1, YAP1, YWHAE, ZBTB16

Column: 41540_2026_772_MOESM10_ESM.xlsx-I-Unnamed_1
Genes (17): ADRB1, APP, AR, CTNNB1, EP300, ERBB3, FSHR, GLP1R, IGF1R, INSR, IRF1, LHCGR, NR3C1, PGR, PPARG, STAT1, TP53
